Paper: PMC4157968
Source: Rummagene, which extracts columns of genes from supplementary tables. Genes are given as human symbols even where the study used another organism, and not in the table's order.

Column: v1.xml-Table_2-Gene
Genes (5): HSPB1, HSPB3, HSPB8, CRYAB, HSPB6
